Paper: PMC12433626
Source: Rummagene, which extracts columns of genes from supplementary tables. Genes are given as human symbols even where the study used another organism, and not in the table's order.

Column: pgpm-18-239.nxml-Table_2-Gene; pgpm-18-239.nxml-Table_3-Gene; pgpm-18-239.nxml-Table_4-Gene
Genes (9): ALKAL1 AVL9 C5 CRYAB DOCK8 NTN3 PIWIL1 PLEKHG4 TSC1
